Paper: PMC12677704 (part 5 of 5)
Source: Rummagene, which extracts columns of genes from supplementary tables. Genes are given as human symbols even where the study used another organism, and not in the table's order.

Column: ADVS-12-e04088-s001.xlsx-S6-Unnamed_20
Genes (860): IL7R, CMTM6, DEPP1, KCNH3, MLLT11, DBI, BRPF3, GFPT1, ERAL1, GPR171, TMEM120B, CPT1B, RAMP1, RASGRF1, TBCB, MED13L, TNFAIP8, RNF19B, SOX4, ZFAND6, G3BP1, COXFA4L3, NRP2, APOBEC3F, ARHGEF2, EFHD2, UBE2E2, STK4, SLC37A3, LSP1, CDC42EP4, PSME1, IL15, PABPC1, NIBAN1, SLAMF7, HSPB1, ITIH1, RPL27A, TTF2, ZFAND5, ANKRD22, TNF, C4orf46, NCCRP1, GNG11, GADD45B, LAMP3, TTC31, RARRES2, JOSD2, GPR183, CHST2, ENPP4, RPS28, TMEM39A, DDX5, ENO3, LYST, CREB3, RSPH1, DPYSL2, RAB5B, NET1, MAP3K6, RCN1, CSTA, IRF1, TUBA1C, NBN, TMEM150C, PLAGL1, CASQ1, TIFAB, BCL2A1, PIGC, RALA, SPECC1, CDKN1A, UPB1, ST8SIA1, PVR, SERPINF1, WDR31, LYPD3, LONRF2, MGAT3, RHOF, DNAJB4, HOOK3, MYL6B, OST4, MCM5, CUL7, SMS, IER2, PTBP3, DSCAML1, STRIP2, DUSP2, SYNPO, CX3CL1, PTP4A2, ATP2B1, CD83, MOSPD2, HSP90AA1, HLA-DPB1, TRAF1, OXLD1, N4BP2L1, RASSF4, CD1E, UVRAG, CCDC28B, JAK1, RPS27L, TNFSF4, ZC3H7B, ATP1A4, ORAI1, HLA-F, PDCD1LG2, ATF5, ZEB1, HMGCS1, CYRIA, ADAM12, SMAD7, RPL36, CAPN12, MAFF, HDGF, GALK2, FLT3, CCL19, RPL18A, RAB9A, IER5, GCSAM, PSMB9, ZBTB10, NEK4, TOR3A, TFCP2, C3orf52, SERBP1, SLC51A, FAM117A, CD164L2, SYP, SIRAL2, SLC12A4, SLC4A11, CST7, PNMA8A, PLK2, BHLHE40, EDARADD, PTGES2, PPP1R9A, CSNK1G3, LRIF1, TBC1D10A, LIMCH1, MED4, FNBP1, MT-CO1, ZNF581, COMMD2, KLHDC7B, ASAP1, GEMIN7, VTN, SPPL2A, MAP4, MMD, FUT4, TLCD5, IL12B, PFN1, PPP1R16B, HCK, CLIC2, VDAC2, MOB1A, JUN, ACOT13, PLEKHG6, B2M, SMARCD1, CERS6, GPR153, CFP, CD80, TNFRSF9, DCAF6, TMCC3, TOMM34, WHAMM, ENOX1, HINT1, PKN2, P2RY10, SYNGR2, HLA-DQB2, ZNF280B, TTYH2, EXOC2, COMMD1, CADM3, NABP1, R3HCC1L, TP53BP2, IL6R, SERTAD2, PRRG3, TVP23A, TMSB10, CTSH, PPP1R15A, SERPINF2, MCOLN2, NMRK1, GP1BA, BCL2L14, TAGLN2, CXCL9, BORCS8, TNFAIP2, CST5, FOXD4, OTUD5, SEMA7A, TMSB4X, CHD3, SAMSN1, FXYD6, GLI4, GRINA, LMCD1, CCDC68, MVP, HLA-DQA2, TRAFD1, SLC38A1, MREG, WIPF1, BTG1, MISP, MAPK8IP1, BCL9L, SNN, MBOAT2, PDE6G, STARD10, SDC4, DNAJA1, CYBRD1, VRK2, S100A10, FAM162A, FTH1, MYL5, COTL1, RELT, HILPDA, PPP1R2, BZW2, CLECL1, NFKB1, B4GALNT1, PARP12, ATXN2L, VIM, C3orf18, PGAM2, LAMB1, TANK, CCR6, RBMXL1, H2AZ1, SCNM1, TCHH, FILIP1L, BAZ1A, TUBB2B, EDIL3, SLC22A23, SLC1A2, SPATC1, CEP135, H1-10, GADD45A, DUSP4, LGALS2, ABCB10, TUBB2A, CEP350, ACOT9, UBTF, TMEM131L, NEDD1, HIVEP2, MAGEF1, CXCL10, DCAKD, POFUT3, AOC1, IER3, ZNF563, TXN, SOCS1, ZNF772, TRIB1, COL26A1, ZNRF1, WDR54, MXD1, ETV3, FAM53B, CASZ1, RGS1, ZC3H12A, PPP1R15B, ADAM8, ELOVL1, CD70, NINJ1, RAB23, CHD6, TUBB, ITGA4, TFRC, POGLUT1, SNX11, EPM2AIP1, COMTD1, GBP1, PNRC1, CCDC71L, FOXN2, TBC1D4, MTMR4, H2AC25, KLF10, CBX1, CXCL11, FARP2, NR4A3, MCL1, ACHE, ZDHHC18, ASMTL, NDE1, TNFRSF25, PLAAT3, DUSP10, UBE2A, EDF1, NRXN2, ERICH1, TRIP10, ATP8B3, GRK3, PIK3CA, CDC42SE1, TSC2, TEDC1, TIAM2, NRG2, MTHFD2, PTPRF, PCBP1, CXCR4, TMEM268, BIRC2, MYL6, TAMALIN, RPL5, PDLIM5, ZNF296, RAB30, FOXO1, MARCKS, NECTIN2, PITPNB, ICAM1, DLGAP4, IL6ST, IL2RG, RELB, GOLGA8B, NALF1, POU6F1, SULF2, CRLF2, ARHGAP22, PFKL, RPS27A, TBC1D8, WDR86, ZNF75A, DAPP1, EHBP1L1, EIF1, YPEL5, SCUBE2, GRSF1, CNOT12, CEP83, SIL1, NEURL3, ZNF442, PTMS, HMGN3, WSB2, JUNB, SRSF12, CEP15, CERS5, ANXA3, WDR33, WNT5B, CLPTM1, CIMAP1B, MYEF2, DHX58, NFKB2, GSTP1, KLF5, DRC12, SLC44A1, RAB29, GPR157, GNG5, DYNC1I1, CD1C, TNIP1, CD274, PMAIP1, IL13RA1, STARD7, RBM3, SYDE2, AUNIP, LAD1, GLE1, CCR7, TPM3, KLF6, SBNO2, PRDM8, RAB11FIP1, REPIN1, LY75, TAOK3, CRACD, PPDPF, IL10RA, UBXN1, OPN3, NIPAL3, SAT1, CNOT10, CSRNP1, RUNX3, DUSP1, GABPB1, SPRED2, C1orf167, TES, CLCC1, H6PD, PXDC1, DNAJB1, PLEK, SMOC1, RPL13, DOCK10, AXIN2, YWHAQ, CBX6, ZFP36L1, MGLL, ARL6IP6, BTG3, SOCS3, OSTF1, CSF2RA, RAP1B, MACC1, RPS6, NAA25, MYO1G, SLFN13, SSNA1, CDC42EP1, GUCY1B1, TNFAIP3, TFPI2, NXPH3, BMAL2, ANKRD55, HIVEP1, TAP1, RAPH1, TNIP2, F11R, UBC, ARHGAP10, SLC41A2, SENP8, DUSP5, RPL18, NPFFR1, S1PR1, RSRP1, GPR132, ZNF260, CCDC81, APOBEC3G, TNFRSF11A, ZNF267, ARAP2, ATP5F1E, C1orf21, TIPE3, RAB10, ANXA7, IL21R, FBXW5, EPHB1, ENTHD1, SQLE, WARS1, FLVCR1, SOCS2, SELENOW, ANKRD33B, CYTIP, NID1, HOPX, EPHX2, BTN2A2, TRADD, NEK6, NAP1L1, ARRB2, ANTXR2, BASP1, LIX1, HSPA1B, CYTH1, ID2, PALLD, RPL14, RNF180, RNF8, CPEB2, CAPN1, MALT1, TSPAN33, CHMP4B, ST3GAL2, FLOT2, ENTPD7, VOPP1, PM20D2, FGF9, BET1, SLC2A1, PIM2, RPLP1, UGCG, ATP6V0A2, PPA1, ACTR3, WASL, PPM1K, ZNF529, GBP4, LGALS1, RPS29, TNFAIP6, EZH2, TSPAN13, CSF2RB, GRAMD1A, RASSF2, FAAP20, TYW5, BIRC3, IL4I1, PHLDB3, GLIPR2, TNFSF18, SUB1, RUSC1, NAV1, SUCO, RAB8B, GABARAPL2, RPS27, KDM2B, SLC5A6, MOB3A, GPR137B, MED16, RPS19, MSX1, JAK2, TSTD1, APOBEC3H, NPM1, RPS7, RNF144B, PITX1, RPL31, IFT46, ZBTB46, LGALS9, PIM3, CFAP54, CCDC9, ARPC2, BCL2L11, LAP3, GLS, PSD3, TNFRSF11B, NUB1, ARL5B, PDE5A, EHF, MACROH2A2, ENTPD4, DLGAP2, STAT5A, SIAH1, PDE4B, CASP7, CIRBP, CYB5A, FAM20A, PEA15, SLCO5A1, CXorf38, ZNF366, CAMK1G, SNX20, RNF115, RPL11, TNFSF9, IZUMO4, LMBR1L, BICDL1, ST3GAL1, PIAS1, BCL6, RPS2, ZNF436, BLVRA, NECAP2, HOMER2, BATF3, SMIM14, ANKRD10, MELTF, NMT1, TNFSF13B, EBI3, MBTD1, TREML1, MED28, GPX4, NRAS, GSN, KLHL17, RRAD, TRABD2A, CDH2, USP12, LRRFIP2, FAS, NOP53, USP5, COX17, TAP2, CITED4, RPL15, PPP1R18, CCL17, SLC34A2, G0S2, LRRC61, ISCU, EYA4, TIGD2, PSME2, ADAM19, ST8SIA4, NFKBID, SLC41A3, UBB, TYK2, TAPBP, CCL22, NTN1, ATOX1, KCNN1, ANXA6, TYMP, PPP1R14A, KYNU, GEM, SLC7A11, FBXO27, SH3PXD2A, HLA-DOB, SPATS2, ALDH2, SELPLG, PBXIP1, EIF5, SIAH2, ZFP36, HSPA1A, SUZ12, LRRK1, ACTB, KIF2A, SEMA4F, RFTN1, INSM1, RIPK2, EML5, IDO2, EPSTI1, CYSTM1, SEC61B, NFKBIE, IRF4, RGS16, FUT7, CHST7, PARK7, KRAS, TMCC2, SERPINB9, P2RY8, MAP3K13, CBLN3, RUBCN, SINHCAF, MAP3K14, PLGRKT, GJA5, SPAG8, ICOSLG, RPL37, MINK1, USP24, TMEM176A, RPL13A, PRKAR2B, REL, TCAF2, ABCD2, TUBB6, CD1B, MARCKSL1, SUSD1, ZNF467, GCGR, ENO1, FAM171B, LYSMD2, EEF1A1, PLCL1, IRF8, CSRNP2, DOK4, CNPPD1, TMEM176B, CD86, RPL21, MMP25, HSPA8, ACADVL, CCDC88A, RNF128, SHPK, CD200, IRF2, RHOC, APBA3, NUP62, MAPK11, LUZP1, HIGD2A, TRAF6, HLX, RPL10, PRICKLE3, PTPN1, ACTG1, CCNI, XKR4, TNFRSF4, MB21D2, RUFY3, HSF1, CTSZ, NUAK2, ARID4B, EOLA2, CFLAR, CCNG2, IDO1, BCL7C, NOPCHAP1, IL32, PTGIR, ATP11C, PLXNA4, BCL3, ITGB8, VAV2, TRAF5, ATF3, BRD2, LPAR1, AJM1, ACOXL, CDC42SE2, DIPK1A, NFKBIA, ST3GAL5, GPBP1, EPOP, HMSD, KHDRBS3, RAP2B, GPC5, UBD, FCHSD2, SLC25A6, ANO9, LCP1, ZFAND4, ATF4, FSCN1, RNF145, SAMD9L, CD40, SVIL, ZSCAN20, APPL1, MTG2

Column: ADVS-12-e04088-s001.xlsx-S6-Unnamed_22
Genes (715): GFOD1, EXOC3L4, POU2F3, FFAR2, BTBD19, SIGLEC5, ODAM, MNDA, MAP3K8, FSIP2, SLC37A3, MAPK15, FBXL7, F5, GUCA1B, RPS6KA5, TAFA1, PLPPR2, MYBPC2, CASS4, HLX, RGL4, ISG20, HSD17B13, WIPF2, CCNA1, RALB, GALNT10, IL18RAP, MAPK4, CYP4F3, IL10RB, MGAM, JOSD1, PTH, CCPG1, ANTXR2, GNG2, ADGRE3, BAZ1A, SLC44A2, CYRIB, EEPD1, ADD3, TNNC1, SDK1, NFIL3, ZFP36, LITAF, PTK2B, SP110, TECPR2, NDEL1, DUSP1, ECHDC3, GBP2, TNFSF14, CLEC4D, CD46, IL18R1, REM1, UPB1, CREBRF, IFIT3, ZBP1, B3GNT8, ARHGAP25, INAVA, CCNI2, CRISPLD2, TLE3, ZC3HAV1, NFKBIA, FTH1, VPS9D1, ZC3H11A, BMERB1, STAT5B, IL1R1, DYSF, SLAMF6, LAPTM5, PRKD2, IL1B, PFKFB3, MCL1, TGM3, TOB1, SLC22A4, FKBP5, LMNB1, CACNB2, TREM1, SCARF1, FAM209A, BCL2L2-PABPN1, CMTM2, ALDH1A2, HAL, PLEKHG6, NHERF1, PP2D1, ZHX2, C17orf107, ABHD5, C1RL, TALDO1, PLCL1, NLRP12, STX11, CCNL1, S100A8, INSYN2B, BRAF, TUBA4A, TNFRSF8, ATG16L2, IQSEC1, LIPN, TMEM140, TTC22, CD53, YPEL5, ASAP1, RP1, EHD1, AHCTF1, ZNF281, THEMIS2, TEX29, NABP1, A3GALT2, TOM1, STAT6, RAB3D, IL1R2, PRDM5, HMGB2, TCP11L2, MSL1, PROK2, B4GALT5, ROPN1L, CHGA, ZNF267, PELI1, CD177, CSF3R, PHOSPHO1, VMP1, PADI4, AOC2, HSF4, CCDC180, LYN, PIK3CD, KREMEN1, USP3, KAZN, SPAG9, GRTP1, ICAM1, ASPRV1, KCNJ15, SPATA13, PRMT2IP, IL36R, NOTCH2, UBE2D3, DDX3X, GPSM3, ARHGAP28, TMTC1, ASAH2B, VNN2, LPCAT1, GPSM1, FYB1, UBE2B, PABPC4L, TLR4, SELL, RBM8A, CELF2, PYGL, S100A12, KLF2, FCN1, CACHD1, S100A9, PLSCR2, CDC42EP2, TP53INP2, TAFA2, NEDD9, RCSD1, RGS2, MSRB1, LRG1, FGGY, SVIL, ARHGEF40, SLC66A3, LOXHD1, PRKAA2, CNTNAP3, BMP6, HOXA5, NTS, VASP, PIK3R5, GAB2, RGS18, RBKS, WIPF1, IL6R, ACVR1C, CTDSP2, SECTM1, APLP1, FAM153A, CPPED1, ADORA2A, B2M, PTPRC, IER3, TRIM25, CFAP92, MAP4K4, NCF1, CTSS, PEG3, ADGRG3, ERGIC1, SLC12A6, HLA-B, HRH2, DNAAF11, KRT23, IVNS1ABP, FOSL2, BIN2, FAM151B, YPEL3, SULT1B1, FRMD3, TNFAIP3, GBP5, ANPEP, BMX, MARK3, NTNG2, RILPL2, KIAA0040, MANSC1, BCL2A1, PRR36, PLEK, SEC14L1, ANP32A, ITM2B, TTC39A, EFHC2, PNRC1, TNFRSF1B, RAC2, SLC11A1, ILRUN, TMEM91, TOX3, TSNAXIP1, SORL1, C19orf38, LRATD1, PVALB, COL18A1, IGF1R, PLA2G4F, DENND5A, TRIM46, RASSF5, FRAT2, C2orf66, TET2, AMPD2, ROCK1, GIMAP4, STK10, VPS37B, SAMD9, SLCO3A1, IRF1, TC2N, ETS1, CEACAM4, SLC45A4, CDSN, CEACAM3, C5AR2, SSH2, NFKBID, CXCR4, CSF2RB, MAP6, TNFAIP2, N4BP1, ACSL6, ZNF586, TXNIP, DHRS9, GABARAPL1, CCNJL, TOGARAM2, STXBP5, SLC26A9, NEIL3, LTF, DEDD2, GTPBP1, SAT1, PBX2, NOG, SLITRK6, FPR2, SMAP2, ACSL1, EGFLAM, LST1, GRK5, CUX2, MAFF, TNFSF10, JARID2, RARA, HLA-C, ELF1, SNRK, SAPCD1, GK, LMTK2, HIVEP1, XPO6, CLMP, CCDC88C, LCP2, IRAK3, RASSF3, OXSR1, TNFAIP6, RYBP, VCPIP1, MAP1LC3A, ST6GALNAC3, SCLT1, DGAT2, CSNK1D, PGLYRP1, DRC1, ATG2A, PTPRE, SRCAP, EDN1, TRANK1, IFRD1, PRDM8, LRRC7, RANBP2, EPB41, CXCL8, ZNF429, C1orf226, FPR1, RICTOR, TNNT3, APOL6, RAB11FIP1, RAB6D, HELZ2, JAML, CARD16, NFE2L2, IQUB, RBM39, CLEC4E, IP6K1, TLR2, LRRK2, CARD8, SRGN, MYH9, FCGR3B, SDCBP, SLC22A1, PLAUR, IPMK, TSLP, SRGAP2, GBP1, TSPEAR, RUBCNL, SLC22A14, SAMSN1, R3HDM4, SIRPB1, HLA-E, SPAG6, NMNAT2, DENND3, KDM4B, SLC19A1, PPP1R15A, ARID4B, FGFBP2, IGF2R, LRRC4, FAS, BASP1, TBC1D30, PLXNC1, SFTPA1, CYTIP, BPI, OOEP, GPR141, GCA, DHX34, G0S2, KDM6B, FGD4, ADGRE5, RASSF2, CATIP, ECE1, SLC25A37, MYOCOS, CFLAR, HCLS1, CYB5R2, IRS2, DAAM2, CDC42EP3, UBN1, PTPRD, EVI2B, CR1, OSBPL2, CYFIP2, SLC6A13, TREML2, CXCR2, RASGRF2, USP15, KIF27, RGS4, PHF20L1, RYR2, PAX1, TRPM6, IFIT2, GOLGA6L10, LILRB3, CCM2L, TENT5B, ACSS3, FCAR, TMEM225B, CYP2C8, CYP2J2, ANKRD13B, RABGEF1, IL12RB2, SOCS3, IRAG2, TNFRSF10C, RNF19B, PELI2, PRKCB, TMEM71, ARHGAP26, MME, ZFYVE16, MBP, INSC, CMTM1, XKR8, FOS, TBX21, TSC22D3, LRP10, ITGAX, KL, BTG1, RTN3, ITPRIP, MCTP2, PCNX1, IFITM3, SYTL3, TRIM56, SEMA4D, MATCAP2, CXCR1, SCUBE2, HS3ST3B1, ALPL, AQP11, EPHB1, ALOX5AP, PTGS2, LILRA5, BOD1L1, RESF1, SCN3B, LCP1, CFAP46, SYAP1, HLA-A, FBRS, BCL3, MAP3K3, TCF7, RPH3A, STPG4, C9orf72, HSH2D, TMEM158, ALDH8A1, TLR8, PLEKHG3, FGD3, CA4, GJB6, PKN2, MOB3A, ARHGAP15, ERN1, ZDHHC18, BST1, CHD1, TMCC1, ARG1, C11orf91, SLC5A9, CFAP45, TMC3, USP10, SCML4, FAM86B1, FOXO3, LIMK2, DDX60L, SOD2, OSM, GATA3, CHST15, SLC22A13, TAGLN2, PILRB, CKAP4, IRAK2, JMJD1C, ATXN1, KRT80, MX2, PACSIN2, VSIR, FNIP1, SRGAP2B, STEAP4, MAPKAPK2, COL17A1, GPR65, NBEAL2, FAM8A1, ZNRD2, GABRB1, PLK3, PHACTR1, STK17B, FOXL2, TNIP1, BLTP1, TDRD5, SLCO4C1, MYBPC3, ADAM8, TUT7, INPP5A, NEO1, SMCHD1, SH2D3C, NCF2, RAB37, CRACR2A, RC3H1, HECA, CFAP157, NLGN4X, ZEB1, LTB4R, LYST, NADK, CXCL1, FMNL1, STX3, SLC6A6, GABRB3, MEFV, ALPK1, PHF12, CACNB4, MAJIN, ICAM3, LSP1, RFLNB, DIP2B, NIBAN1, PRF1, LMTK1, ELFN1, SPATA24, SOS2, CD82, BTNL8, TMCC3, MYO1F, WAS, BAZ2B, EDN3, CEBPB, S1PR4, NBN, PXN, KIAA0319, ELL2, RUNX1T1, CFAP263, ABTB1, GLT1D1, GLIPR1, C5AR1, APOBEC3A, CD96, ZFC3H1, COPZ1, NAMPT, FAM193B, INKA2, PDE4B, S100P, BCL6, RIPOR2, KATNBL1, LAMTOR4, PPCDC, TRIB1, TET3, PREX1, LPIN2, MMP25, RAF1, PIM2, ANKRD11, OGA, TREML4, RTCB, FRY, MAPT, REPS2, SLA, FAM219A, CD55, MEGF9, MXD1, TMEM229B, SLC49A4, ANKRD13A, LSMEM1, IFITM2, CHD2, MINDY1, DNAH11, PTEN, TMEM154, CDADC1, CYSTM1, PI3, SYNE2, CDA, AQP9, SPDYE16, TSPAN2, PARP8, CEACAM1, NALCN, SZT2, MTMR3, MBOAT7, PTPN12, DOCK5, TULP2, RNF149, PLIN4, PPP1R12B, PPFIA2, CPD, HYAL1, KIAA0319L, PNPLA1, IL1RAP, PDK3, NFKBIZ, CNTNAP3B, ANKUB1, RNF24

Column: ADVS-12-e04088-s001.xlsx-S7-Supplementary_table_7-List_of_gene_signature
Genes (17): TPO, SLC5A8, DUOX1, THRB, NKX2-1, TSHR, DIO2, TG, DUOX2, MRC1, DIO1, SLC5A5, SLC26A4, GLIS3, PAX8, THRA, FOXE1

Column: ADVS-12-e04088-s001.xlsx-S7-Unnamed_1
Genes (9): HLA-DPB1, IL1B, CD40, IL1A, CCL5, IL18, HLA-DPA1, CD86, CCR7

Column: ADVS-12-e04088-s001.xlsx-S7-Unnamed_2
Genes (17): CD163, FN1, MSR1, LYVE1, CCL20, MMP9, CD68, CD209, CCL13, MRC1, CTSA, CTSD, CCL18, CD276, MMP19, CTSB, MMP14
